Paper: PMC12070570
Source: Rummagene, which extracts columns of genes from supplementary tables. Genes are given as human symbols even where the study used another organism, and not in the table's order.

Column: 13195_2025_Article_1743.nxml-Table_1-Primer
Genes (6): ALKBH5, APP, BACE1, FTO, METTL3, METTL4
